Gene lists read by software from the paper's tables and supplementary files (Rummagene). Names were converted to human gene symbols, whatever the organism studied; row order is not kept.

Genes (8): C6, C4A, C3, C12orf57, C7, C9, C2, C5
Column: pone.0191957.s003.xlsx-LLPL_CIDP_Aarau-Unnamed_0
Caption: LLPL CIDP 1–11 ANONAarau Orig values.(XLSX)  Click here for additional data file

Paper: PMC5824992
